Paper: PMC3531090
Source: Rummagene, which extracts columns of genes from supplementary tables. Genes are given as human symbols even where the study used another organism, and not in the table's order.

Column: gks961.nxml--Genes
Caption: Wikipedia subsection entries on RNA editing for 16 genes and for Alu repeats, see **Table 1**  Annotated genes and corresponding hyperlinks to WikipediaGABRA3KCNA1GRIK2GRIA2GRIA3GRIA4ApoBNF1WT1C1QL1ARL6IP4BLCAPFLNAIGFBP7CYFIP25HT2CRIL12Rβ2Alu
Genes (14): CYFIP2, GRIA2, FLNA, KCNA1, GRIK2, C1QL1, WT1, IGFBP7, ARL6IP4, GABRA3, GRIA4, GRIA3, BLCAP, NF1
